Source: Rummagene, which extracts columns of genes from supplementary tables. Genes are given as human symbols even where the study used another organism, and not in the table's order.

Genes (1715): PPFIA1 CLCNKB CR1L ABCA1 CYP4F3 EMC4 ANK2 ACAD10 LRRC40 PHRF1 XIRP1 DNAH7 TYW5 ADGRB1 RCBTB1 UGT1A10 GRIK5 GPRASP1 TIPIN GSE1 TEKT1 PINK1 NFASC PLXNB3 CDK13 ZNF853 APCDD1L ERP44 GPCPD1 PRB3 ECD HNRNPF ITSN2 SLC7A7 CLCA2 CABP7 CASP1 FAM91A1 GPRIN1 DNAH10 GTF3C2 ZBTB49 TTLL5 DDB1 ITGA8 ANO3 KCND3 GRM7 CENATAC SLC26A5 SLC67A1 ZWILCH CUL3 CEP128 BCCIP CASK CCNB1 RARA NTN5 DOT1L PARD3B APOA5 ASL KCNH3 PRR23A HDAC1 LAMA2 GIMAP8 PALS2 ADGRL2 FBH1 EPRS1 CFAP410 SYNE1 TMEM94 ZSWIM2 IFI44L SNAPC5 SLC25A39 FRAS1 TSPAN4 SPG11 OR2K2 BEST3 APOL4 RETREG2 DLGAP2 ZNF614 OR6V1 DSCAML1 WDFY3 MYO1E SORCS1 EIF4G2 CACNA1E MED24 DISC1 KRT82 TUBB8 ADAP1 ILF2 AHNAK2 RP2 CYP4Z1 SUFU GJA10 KCNH8 TERF2 GABRB3 CIC SYT14 GNL3 ZFP64 ASB11 POLD1 CDC34 ASPM MED13 SLITRK6 PDIA4 CCDC158 TM4SF19 UNC79 SMAD4 FAM47B CAPRIN2 RUNDC1 TNIK CPT1C ABI3BP DAP3 KMT2A TRAK1 ABCB9 KRT80 DOHH ZNF454 SUPT16H VPS13D TPST1 GPS1 UNC45B SEC24D ACACB ZC3H11A NECAB3 PSME4 PGAP6 MCTP2 IQCC TBC1D31 NOLC1 MCOLN3 ZNF493 CPAMD8 DNAJB11 IDO2 SLX4 EEF1A2 NMT1 LIX1 MBD4 CDH13 UGGT1 MOCOS RO60 PDSS2 MANSC1 GUCY1A1 LMTK3 STK31 GIGYF1 ATP4A BIRC6 GABRB2 CHGA KCTD20 SPEG ZNF420 TLR10 NLGN3 PCNX1 TRDMT1 SP3 HECW2 MUC16 MCM6 AKAP4 PDGFD MTMR8 PXDNL SMYD1 ZNF804A PSMG4 BLTP2 PKHD1 ZSWIM8 AFP FAM168B DIS3L2 NUDCD1 ACTRT3 ADGRG5 SF1 TUBA1A NLRX1 ATP1B1 DNAH5 CYP3A43 MSH3 CPZ ZNF397 USP34 GRK3 CCDC28B PAOX RGN AKR1D1 BTBD2 S100G NTRK2 NLGN1 FEZF2 ARHGAP45 CHRND DOCK5 CCNJL SNX5 DSG3 IQGAP2 NEDD9 PCDHB4 NCOA1 SPATA13 PTGES3L-AARSD1 FABP4 PCOLCE POU3F4 MLANA SLC35H1 SDHA EMILIN1 DYSF AASS WAC LRCH4 LTK AKR1B15 ITGB3 SCUBE2 CSAD TEFM CNOT6 RAD21L1 ALS2 STK36 ADAM33 RPH3A ZFYVE9 ADGRE1 DNAAF1 DOCK4 ZNF530 DAPK1 IL7R PPARGC1B NOS3 PLEKHG2 ATP1A4 SMC6 TRPV4 ALDH1L1 FAT1 CHKB NFE2L3 GRAMD2A TREH RETN TRAPPC9 AMBRA1 KAT6B ZNF831 BRCA1 COL25A1 PLEKHA4 FSHB JAKMIP1 NSUN6 MAP3K14 UBAP2L SLC38A3 CGGBP1 CCDC126 ARHGAP30 CCDC183 PSMC5 MED23 CPT1B GRAMD1B TAF6 MINK1 APAF1 N4BP1 TGM3 NACC1 FGGY TBC1D22B PBX4 LRRC31 IGSF5 RNF213 BTN1A1 CRTC3 PYHIN1 RCOR2 SLC22A24 COL27A1 NRXN1 MACF1 EPB42 MST1R EFR3A MGAT4B SGSM1 TMEM214 OR4C11 FDFT1 KIAA1958 FBXL6 UBR4 U2SURP ITPR3 RPL21 CNST SESN2 DMPK GNPDA2 RDH8 KCNC1 VCX3B OR5M9 ZNF598 DNAH2 ABCG1 NLRC4 EGFR MICAL2 ZNF594 DIP2C RNASE11 LPIN2 PTPRK GATA4 PSEN1 ZMIZ2 OR5AC2 ZEB2 CNOT1 LRPAP1 RASAL3 TMEM41A GON4L PEPD AK1 SUCLG2 KCTD19 MFRP IFI30 HMGCS2 FBXO10 PRB4 CUBN ANK3 PPP1R3A IGSF3 EIF4A1 BCL2L14 B9D1 SPTBN1 CD72 TRPM5 CRY2 CAPN12 UGT1A6 ANO9 CHD9 COBL TRPM3 CDC23 PRPF18 CSMD2 SSC5D UBXN6 C20orf96 MRTFA TSSK2 SYT7 PCDHB9 ENPP2 LRRK1 CAMSAP1 CHD2 CHD3 ZNF804B NID2 NDRG3 SOX6 NAA40 MPI DPYSL2 APBA1 MYH2 ZBTB38 WNT9A SASH1 ZFP69 ANO6 TSC2 PITX1 SPAG17 MTERF4 SMG6 SLCO4A1 DDR2 NFIB NACA POGLUT1 PLOD2 CUL5 INPP5B FBXW9 ATP10A MROH7 IKBKB MMS22L SOHLH2 SMC3 PIK3R2 NAPRT MDM2 SLC17A1 ABCC4 FARP1 MAP4 EID1 TRMO SCN1A MYO5C KIF1A NR3C2 MED13L ATP10D USP9X EIF2AK3 GLI4 TULP4 DNAH17 OSBPL8 PSMD12 TACO1 YTHDC1 ACP2 RAPGEF4 PDCD1 USP46 ARHGAP5 OPRL1 TSR2 GLOD4 PIKFYVE GAPVD1 BTBD9 TATDN2 SRBD1 TECTA CACNA1S DCAF4L2 ADAMTS7 AFAP1 SRF EPHB2 JAK1 HEPACAM CCT4 PHF3 CACNA1H KDR SCN3A THAP5 ERCC6L ANGPTL4 TMPRSS2 TMEM39B USP24 ADAM18 AMOTL1 PPAN-P2RY11 ZXDC DDX20 SH3RF3 MYT1L GRK4 MROH5 TUSC1 GYPE MYB MMP8 SMAP2 ZNF99 IFT88 DDX23 SNAP91 TNPO3 AP2S1 SBF2 ZYX FAM184B TANC2 CSDE1 SWAP70 NAXD GCN1 LRRC37A3 PGA5 ADD3 DUOX2 TCF7L2 PAEP UBN2 SH2B1 TRPM1 KANK1 GABRA1 DENND5B ZNF799 TTLL2 SV2B UBE4A PSMC4 TRIO ZNF77 RAB2A NDST4 SLC35E1 AGT MAGEA8 SPEN SLC22A6 CCR7 DPP6 ATG2B PCDH1 VSIG4 KPRP DNAH9 PGRMC1 UBB BAIAP2L1 PAX5 GORASP2 WDR4 ROBO4 STARD4 FER1L5 MMP15 SLC25A43 PDIA2 FCAR POLA2 USH2A CCDC57 CIBAR2 PHIP ADCY5 PACS2 CR1 MYH10 ZNF559 ROS1 PHF19 PLEKHO1 HDLBP LIMK1 FAM161B L1CAM ADGRG4 AMPD2 BNC1 SLC9A3 LRRC43 BMP15 GCM2 GNAO1 C10orf90 NUAK1 TMEM201 EME2 PCDH15 CT47B1 SLC41A3 PRSS38 MAGEA3 CARS1 BRF2 ATP11C P2RY11 MRRF COLEC12 MEGF8 PSD4 CISH PXDN LAMB3 LIPT1 PFKFB2 KDM2B AOC3 QTRT2 KIRREL3 COL26A1 MYO9B YIPF5 EXD2 ACTN4 POGZ FERMT1 MMRN1 MYO7B PRAMEF1 ANKHD1 TLE3 SKIDA1 SCN4A C2CD3 TDRD10 KYAT3 SAXO6 AKAP9 CDC42BPB LRRC19 SACS ELK1 CYP4F12 AKT2 BLK WDR87 PPRC1 PRDM7 METTL17 PCM1 PLXDC1 KLF5 ADPRM PER2 OR4E2 RIN2 CAD CHRNB1 ACHE CDK19 PTPRZ1 ARHGEF16 ELP1 PTEN EFCAB5 CEBPG MYO5A PMS1 KMT5B FAM177B TET2 ABHD12 RIGI PPP2R5D RRAGC PDZD2 POLRMT INCA1 HPF1 TSNARE1 NRSN2 KIRREL2 UBXN2A SLC4A2 KANSL1 DNAH11 USP7 LRP1 RICTOR PNPLA7 UTP20 ECE1 PTPRM NOTCH1 RAD51 SP7 ADGRV1 FRMD3 PRPF8 KAT2B CDHR2 CCDC22 TCF7L1 ADAMTS9 CAPN8 TXNDC5 GNAI1 BAZ2B COL20A1 KMT2D SF3B1 ZRANB3 CRHR1 PKN1 TNFRSF8 ADAMTSL4 DDX50 EPHA1 L3MBTL1 FAP PROS1 ZNF555 NCKAP1 CYP27C1 UCMA PEAR1 PHF7 PRKD1 MTCL1 COP1 PTPN13 GDF5 RFX7 FBN1 FGFBP1 FOXP3 INTS10 PIWIL4 SPATA31F1 CD151 SETD2 TMEM62 STARD10 PBRM1 EP300 LAMA1 MADD ETV6 CERT1 ATAD5 FTSJ3 ARX ARHGEF11 ASB14 NFXL1 ARID1B KLHL14 TOP3B KCNJ15 OBSCN SSRP1 CERS6 SNAPC3 DNHD1 KRABD3 TBL1XR1 SGSM3 OR52E6 SHPRH RIC8A LRRFIP1 KLHDC10 ST14 TDP1 DMXL2 RANBP2 ELAVL2 PSD3 EFR3B RNPEPL1 SLC6A8 ZNF33A SEMA4G DYRK1A TMPRSS11D IGSF10 SPRR1A TRIM55 DYNC1H1 CD59 ABCC5 SCARB2 TET1 ZNF44 OR6C3 NUB1 DOCK1 ZC3H12B G3BP2 ARHGEF4 OR4S1 ABCA13 UPF3A INCENP BST2 INTS7 SND1 ARHGAP21 TBC1D2B TMEM178A SYMPK HACD3 ALDH18A1 ATP8B2 RGS22 MUC5B RIC1 MAP3K10 AMBP MYORG SLC22A9 ZNF574 CCDC14 LSG1 IKZF2 ERICH3 NIBAN2 CSMD1 ECM2 WDFY4 MUC2 ABL1 PAFAH1B2 FBXO30 GNPTG FLII NF1 ACKR2 RNF25 HAVCR1 GTF2IRD1 PFKL B4GALNT1 APC2 ACRBP VCP FYCO1 FREM3 TIFA NOP53 GPR139 ZNF335 THSD7A DYNAP PLXNB2 CCAR2 AHI1 MAP4K1 RAD9B FBN3 SLCO1C1 TBCK HIGD2A UBQLN3 ITPR1 CPA4 RYR1 SLC2A9 SPDYC GPR146 CTNNA3 PRKAR1B WDR37 HTR1D STAT1 OR2T1 MCAM IKBIP SOX10 ITGAV NBEAL2 LRP2 SEMA4C DCAF12L1 KMT2E NLRP5 L1TD1 PRAMEF12 SDK1 PROKR2 ABI2 IFT172 STRIP2 TLE4 TKTL2 NHSL1 VPS18 OR2F2 SLC25A29 ETFB DICER1 DCAF5 MACC1 ABCA7 CDH5 PGCKA1 SEC14L5 TBC1D8B SRGAP3 SPANXD CCT6B KRTAP4-4 OLFM3 THSD4 NR4A2 DARS2 SCNN1D THRAP3 XPNPEP2 CA3 C9orf57 RGL1 ACSM5 RBM3 CIMIP6 MAPK13 XKR6 MTOR CARS2 TMC4 LAMB1 GPN1 ALDH5A1 ZNF404 TOP1MT IFNA10 ANGPT2 SIN3B NOTCH3 PDK2 SLC22A11 ASAH2 BMP1 ATOSB TBCB CNGB1 HOXD1 ZFP2 SON HTATIP2 PRPSAP2 PLCD4 SUSD4 DHX9 KLHL4 IGF2R SEC24A TRAK2 PSG11 CATSPERG WDR45 PDIA6 BCL11A RFWD3 DPYSL3 DSCAM CMAS C2orf42 ZMAT5 KIF18A MGAT4C MASP1 SAGE1 DOCK7 GLRA2 SKA3 HADHA ZNF219 TPK1 ARHGEF3 LNX1 PFKM KIF21A USP30 CCDC120 NINL GOLGA4 MRPS5 EIF3B SIK3 HEY1 TRPM6 RAN LILRA1 CPD KCTD6 TSPAN17 TANK ZNF527 GOLGA5 ACOX2 ZSCAN30 TRIM17 TBC1D25 SHOX CEP350 PTPN11 SACK1C PCDHA13 PC ZNF382 CREBBP RIMS2 FAM151A ABR OR10Z1 GSKIP ST3GAL3 MAP2K7 ABL2 ICA1 ZNF862 ORC4 CTCF TROAP ANKRD17 AP3D1 H2AZ2 CEP295 MTF2 IQGAP3 AP1S2 ANKRD11 MANBA KMT2C RTCA ZFPM2 BICRAL NR2F1 BCHE TMF1 NEXMIF STIL SNRK DEPTOR PKM EVC2 SLC26A7 MBNL1 PLXNA2 MYOCD CEP170B ELAVL3 URB1 CACNA1D MAN2B1 MTCL3 SULF2 MCF2L2 SV2A RNF146 MAMLD1 BRF1 SLITRK5 APBB1 UGT1A4 CACNA1C METTL26 AHNAK COL6A6 RFC5 MKI67 TMPRSS6 PIK3C2A RYR2 ELAPOR1 RPS6KA3 MEMO1 A2M CCDC171 NUDT17 RFX8 CC2D1A COL12A1 MTR NLRP7 RGMA EBAG9 ZNF665 EPHB1 APEX2 MEGF6 CLIP2 TBC1D23 SFPQ GPC5 GAB3 PLD4 FAAH2 TBR1 ACTR6 PRKDC AGO1 WDR33 HCN4 DZIP3 ICE2 PRKCA PCNT TRIM34 RELN ZBTB40 RBM27 ZFYVE26 EIF3G RPTOR SH2D3C JCAD XRN2 LRFN2 ATP2B2 BRD1 DST CCDC87 RIPPLY1 MAPK8IP1 CAPN10 DCAF11 CPXM1 ZNF462 RUNDC3B SCP2 BNIP1 CCNB3 OR2T3 PRSS53 PRDM15 CNTNAP4 CHD1 CENPI PLIN4 UQCRC2 ATIC AHDC1 SBF1 SDC3 PNISR CCPG1 SLC30A5 TRAPPC11 LIPT2 SETX IGLL5 ZHX3 SMAD2 INIP CMPK2 PCTP GSG1 CBX4 PCSK2 ANKHD1-EIF4EBP3 ZNF786 ITGA2B CRACDL EP400 TLR8 COL5A3 PHF21A BCORL1 BRPF3 PRRC2C GRM6 IL17RA TFEB SDK2 HNRNPUL2 PLXNB1 SP110 ADCY9 OTOGL RPGRIP1L TENM4 FLG BAZ1A CNTN6 ZNF681 PTGFRN POU6F1 SRRM2 IL20RB MAGEC1 ATP6V1A ZBED8 LTBP1 SOHLH1 SLC5A1 AFM GRIA1 OR1D2 MAJIN RRP8 OR2T10 MUC6 SETD1B TECRL CCDC88C MDN1 MYNN CACNA2D3 EDRF1 TCERG1L DZIP1L ABCA2 SELENOI SLFN5 VPS25 KLB NTN1 ARID2 SRPRA MED12L TENT2 ENTR1 TRIM6 UBE3A TBX22 CREBL2 HMGXB3 SCN11A USP45 CBL TAOK3 P2RX5 DNAJB9 MBD5 AKNA WNT7B RPAP1 DNMT3A MLH1 VPS4A GLYCTK CCDC169-SOHLH2 STT3A HSD3B1 PRMT8 CAP2 HELQ PDCD11 CEP162 BRWD1 TENM2 CSTF2T CAT LHFPL3 MICOS13 ECHDC3 RHNO1 DLL1 BRD3 EPHX2 DDX3X TNRC6B PUS7 CUL9 TXNRD1 NAV2 APOB FGD3 ZC3H4 ZNF407 DUS1L FMOD RUVBL1 ZNF860 PEX5L ZNF213 ANTXR2 STUB1 HIVEP3 DLX3 PTAR1 NDUFA13 RAI1 ZNF490 USP29 SLC17A3 PLCG2 ABCB6 MYH3 PPP1R26 INSR ANKFN1 KIAA0586 DNAJC13 PSMD8 ZNF366 MYBBP1A PLEKHA8 DCDC2B TNRC18 NIN PPM1B DEPDC7 AMZ1 KCTD3 PDGFRB SPAG9 IRF2BPL ANO5 CCDC27 TRIP11 YTHDC2 NUP133 PTGES3L NPFFR2 LAMB2 ANKK1 OR52M1 POLQ SLC16A10 SNX19 VAV3 SKIL TTN SLC16A5 ZSCAN4 MTMR2 FAT2 SMG7 MUC17 NBEA CHRNG AREL1 PPP5C BRPF1 AGAP2 NUP188 EIF2AK2 AGK UIMC1 FAM120B ZBED11 TCF3 CASP8AP2 MORC3 ECE2 PTPN7 PLD5 ELOVL1 RPF1 H2BC11 WDR26 UGT1A1 GCLC HSP90AA1 SACK1G SLC6A1 PDLIM1 ASH1L EYA1 CEP192 REXO1 HERC1 GBP7 CACNA1G MYH9 DVL3 RABL6 RHPN2 CARMIL2 ANP32D MBD2 SLC23A1 IL27RA KAT6A OR2B11 DNASE1 ABCG2 GALNT17 MAGEE1 SZT2 SETBP1 LYSMD1 KLK1 LRP6 OR11L1 FAT3 ZBTB21 TRAPPC10 AKAP1 MYO15A CUL7 RNF123 SECTM1 CDAN1 TTC21A PCDH7 INTS6 DCLK1 GIGYF2 CSTA AEBP2 PM20D1 LLGL1 SLC8A2 TOR1AIP2 MKS1 ARMC3 CEP135 TAS2R3 PPM1A RPS6KA1 CNOT4 KDM2A EHD2 UPF3B GDI1 IGLL1 PHF2 SPAST GPR174 FBXO38 CIMIP4 JPH3 UBR5 TH MRGPRX1 NUP210 PCDHA9 ALMS1 CTTNBP2 LETM1 KDM6B CHST2 LCA5 AGTRAP RYR3 EIF3J VPS39 HSPA4 C11orf24 P4HA2 KRTAP10-5 ADNP CHD4 UVSSA KIF13B DGAT1 EFNA2 HRH2 PLOD3 PTGES ERBIN NFIA PELI1 IFIH1 NLRP3 TPR MTUS1 MSL2 ALDH3A1 EGFL6 GLMN PRPS1L1 CALHM3 KATNAL2 PGM2 IREB2 UBR3 ZDHHC22 RNF151 RUFY2 FRYL CGNL1 SIK1 PPP1R9A MARK3 HCN2 KRT38 CSF2RB NUMA1 HPCA CLCN7 FN1 CROCC A2ML1 TUBB4B RNF38 KLHL25 ZMYND8 ITIH3 EIF4G1 NCAPD2 CCDC66 ISY1-RAB43 SLC12A9 ATP1A1 UGT1A8 NEK10 MRPL50 HADHB KDM1A CHD8 CSNK2A1 SEMA5A DENND4A SCUBE1 TMEM120A DIP2A HECTD1 MUC21 NDUFA12 NCOR1 LCE1B DHX29 TRPM7 UGT1A7 AP3B2 LTN1 DDX60 THBS3 RBMS3 VWCE SHANK2 CNOT3 KIFC3 HDAC9 CACNA2D1 IL3 SLC25A6 MOV10 OR5M8 SEC16B IFNA4 FAF2 GTF3C1 EBF3 SYNGAP1 PIAS4 FBXO43 WDR55 UNC80 MFN1 MAP2K3 MTMR9 VPS13A AMY2B FAM180B RHOT2 KLHL28 SLC33A2 GGT7 LCN10 TCHH PPM1D ADGRB3 SIN3A KIAA0232 LIG3 NUP214 NSUN7 COL23A1 UBE3C DRC2 FBXO11 SRCAP ACE MUC4 AFG2A ANKRD30B ITPRID1 KDM5B PDS5A RANBP17 PTPRF CTNNB1 CHD7 PTGR1 DNAJB6 SCN2A MAST2 FAM8A1 RBM12 ATP2A1 NCOR2 RP1L1 NRAP MSH6 ZNF460 XYLT2 SPECC1L MIB1 FBXW11 EXTL1 SCAMP2 FOXP1 HNRNPUL1 CIT BTAF1 NFIL3 GALNT18 USP15 ADAMTSL1 ZNF532 MNS1 MPO ARVCF PLCXD1 ATP2B4 GOLGA3 CLASP1 HSD17B2 PIEZO2 ZBTB41 ZAN ZNF445 EFCAB6 PCDHA2 SPINK5 SLC12A4 TBC1D2 ZNF419 LAMP3 SORBS1 MAPK8IP3 APOBR DENND10 PRG4 CHMP1A NMT2 ABTB1 GPBP1 SLC4A4 GYG2 CES2 ANKRD23 RIC8B FCRL6 TLK2 LRRCC1 CNPY2 NXPE4 CAMK2A RIMS1 SCN5A SLC2A10 VNN1 MYBPC1 ARHGEF10L SPTAN1 TIMCC ZC3H3 PTK7 ITGA7 LARP4B LZTR1 LAMC3 FNBP1L IL20RA SETD5 MR1 GOPC TNKS CDK18 CDH24 ZNF644 ESS2 MPHOSPH8 GLCCI1 TRIM46 PRCP NTNG1 PCDHA11 PRUNE2 UGT1A9 STAG3 TRIP12 KRT16 LAMC1 GSAP DNAJB5 RFX2 LAMA3 STARD9 TUBGCP4 AGAP1 LRP11 HACE1 NEB FGF2 PAPOLA SLC6A13 GNAS RAB43 MLPH PDE6C IL33 PPP6R2 TTC17 RORB HCAR2 DBR1 DLC1 DYTN SPMIP8 ONECUT1 ZNF253 ZFHX3 DIDO1 TIAL1 STK11 CHSY1 ABCA8
Column: ncomms10717-s3.xlsx-ASD_proDisrMissRDNVs-Description
Caption: Supplementary Data 2Tables for all ASD-risk and ASD-associated gene sets tested for enrichment of sex-differential expression

Genes (1766): DNAH17 JUP MMP15 SIK3 KCTD19 DMXL2 STT3A UTP20 ADD3 TNFRSF8 STRIP2 SDK1 CEP170B CRY2 RASAL3 PELI1 CEP350 ELAVL3 SRRM2 TBC1D2 KLK1 FRYL TTC17 LIX1 SKA3 NFIL3 LRRC31 UBXN2A GIMAP8 PLXNB1 SND1 SLC16A5 PDSS2 PSMD8 LCE1B IL20RA SLITRK6 RBM8A SPTAN1 OR1S1 CC2D1A CUL3 ATG2B TPST1 CGNL1 POU6F1 GIGYF2 RDH8 ANKHD1-EIF4EBP3 CDH5 L1CAM RIMS2 AKNA APOBR TNIK HDAC9 EFNA2 DEPDC7 HCAR2 CA3 DSCAML1 GNAS L3MBTL1 KMT2D MANSC1 PPP1R26 MCM6 CACNA2D1 ZSCAN4 SUFU DICER1 ZBTB21 ABR GTF3C2 RNF123 MNS1 TM4SF19 RANBP17 ZNF490 GGT7 TKTL2 CHGA SHOX CAMSAP1 FBXO38 TGM3 ZNF594 CT47B1 METTL17 EPHA1 KMT2E SACK1C RPTOR ACP2 KIFC3 ATOSB SULF2 PSEN1 GRIK5 ZNF77 GRAMD1B TCF7L2 OPRL1 ANO5 KLHL28 HEPACAM KIAA1958 DNAJB6 CCDC66 MR1 SPDYC ALDH1L1 TRPM3 MCTP2 ADGRL2 SCUBE1 MMRN1 SLC5A1 ATP1A4 MUC4 MUC17 KAT6A APEX2 NUP214 MYH2 CCDC28B PPP5C ZSWIM2 BRCA1 ARX POGLUT1 TTLL2 SUPT16H ADPRM MSH6 CLCN7 TRIO QTRT2 FAM120B SORCS1 NUP188 MPHOSPH8 RNF146 SMC3 CENATAC VCX3B PPM1D CNST ZNF862 H2BC11 RAB43 SPINK5 CAPN12 FER1L5 BAZ2B CCNB1 MTCL1 MGAT4C RIMS1 FGF2 ADAP1 PSMG4 SLC6A8 TNPO3 PLEKHA4 TOP3B SKIL CR1L ST3GAL3 DDX50 BRD1 DNAJB5 SLC8A2 MAJIN ANKRD23 G6PC2 AGO1 HCN2 TBC1D23 AFAP1 ITIH3 PPIP5K2 TAS2R3 SPANXD C11orf24 CCL5 NCOA1 CPXM1 FBXW9 PBX4 PKN1 CTTNBP2 SSC5D U2SURP ZDHHC22 ATP1A1 PRKAR1B PLOD2 NID2 KYAT3 MAN2B1 BLK APBB1 MROH7 EPHX2 MLPH CHSY1 ITGA8 ACAD10 RPS6KA3 PDK2 CIMIP6 ABCA1 KDM2B INCA1 PPM1A ECHDC3 PSMC4 ADAMTS7 NR2F1 WAC CPT1C LAMB2 CEP135 SH2D3C PLOD3 MUC16 PARD3B LTN1 ZFP64 ZNF335 GDF5 PLCD4 LTBP1 PTPRM BCORL1 ABCB6 ZBED11 IKBKB SLC25A39 ZNF799 PPFIA1 LRRCC1 PTPRF SYNGAP1 MTERF4 EIF3B LZTR1 DLC1 ZNF382 LLGL1 BTN1A1 DEPTOR TEFM UGT1A9 SDHA DHX9 SP7 OR2T10 RNF151 CASP1 KIAA0232 TREH THBS3 POGZ TFEB ALDH5A1 KIF21A FAM161B SLC12A9 ETFB ERCC6L SMC6 LPIN2 MTUS1 PNISR RPL21 SCP2 FEZF2 CARS2 SEMA4C CBL ZBTB49 PGCKA1 AMPD2 ECD PTPRZ1 PHIP TBCK FAP WDFY3 AGK RFX2 INIP NDST4 TUBA1A OR6C3 RRAGC TDRD10 ATP8B2 SCNN1D PXDNL IFT172 BNIP1 CNOT1 ALDH3A1 NLGN1 DGAT1 NACC1 CEP192 ADAM33 MLANA TECTA XYLT2 OPLAH RNF25 ZNF532 ZFHX3 LRPAP1 IDO2 FBN3 CHRNG TRAPPC10 WDR26 CHD3 CES2 CUBN MTMR8 ESS2 DMPK CLIP2 USP34 IFNA10 KCND3 NLRP5 STK11 VPS13D BRPF3 APOA5 MFRP ZNF665 LIPT1 CCDC88C TOP1MT GABRB3 AEBP2 PLD5 SNX19 PSME4 ITGB3 GLMN CCR7 GATA4 NRAP SLC38A3 SLX4 PDLIM1 GPC5 FERMT1 LCA5 ZFPM2 BICRAL IKZF2 STUB1 DDR2 TRPV5 ADAMTS9 HNRNPF KAT2B LCN10 RIGI MOV10 CERS6 MORC3 TANK MTMR9 COL27A1 FOXP1 UBN2 GLCCI1 ZNF366 MPO JAKMIP1 GYG2 NF1 LRRC19 RPS6KA1 AMBRA1 SPAG17 CDAN1 RAD21L1 CRHR1 PRDM15 LAMA2 ATP10A HDLBP PTGFRN IQGAP2 ADGRB3 MED24 GALNT18 MUC5B COL5A3 ECE2 NPFFR2 TRIM46 MARK3 SEC24D FBXO30 CCDC14 AOC3 FAM168B SRF CAP2 MAGEC1 CPT1B AGAP1 KRT80 RNPEPL1 ZRANB3 LRRC40 LRCH4 CROCC ENPP2 HPF1 WDR45 TEKT1 ZBTB38 NBEA IFI44L FRAS1 RFX7 PRAMEF12 CACNA1H RIC8B APCDD1L SPATA31F1 ABCG1 TBCB TRPV4 PTEN BRPF1 ZBED8 EPHB1 BCL11A HERC2 KCTD20 DDB1 UGT1A10 TUSC2 RARA TOR1AIP2 WDR37 VPS4A MFN1 RBM12 DYTN SKIDA1 SCN3A FBXO10 ZNF786 MYOCD VPS18 CSDE1 THRAP3 PRB3 SUCLG2 FBN1 TBR1 ZNF99 REXO1 SLC2A10 UCMA ZNF33A LIMK1 PTGES3L MAP4 MADD FMOD CIBAR2 TCF7L1 GRIA1 SIN3A CENPI CMAS AGT LRRC43 CACNA1C PKHD1 MYO7B RUNDC3B BTAF1 UPF3B ASB11 KRTAP4-4 PFKFB2 RNF213 GPCPD1 DIS3L2 DIP2C PRR23A CAT HPCA PCDHA2 PDIA2 PPARGC1B IGF2R DUOX2 EP300 SF1 NOTCH3 DYNC1H1 DLX3 RETN MBD2 PPP2R1B OR1D2 VNN1 CR1 PLEKHO1 IGSF5 EBAG9 FCRL6 MYO5A SLC16A10 RNF38 EBF3 TENM4 NUDT17 MCAM PLEKHA8 ERICH3 RBM27 DPYSL2 RORB FAM91A1 GPR179 UGGT1 ABHD12 KMT2A INTS10 BRD3 SON LRP2 KRT16 ABI3BP SRCAP RUVBL1 PPP1R9A MANBA GSG1 ARVCF GSAP TET1 PDZD2 TBL1XR1 DNMT3A GPR75-ASB3 LAMA3 ZC3H12B RAD51 CYP4Z1 DNAH11 DRC2 HACD3 NEDD9 TENM2 GPRIN1 KRTAP9-3 PCTP ZNF419 POLA2 DNAAF1 ZEB2 GPR174 TIFA CATSPERG NUP210 PPRC1 LHFPL3 GAPVD1 GCM2 COLEC12 ONECUT1 SZT2 APAF1 NR4A2 AMZ1 DISC1 PSMC5 FBH1 AREL1 BEST3 DENND10 CDC42BPB POU3F4 TRIM6 ADGRG4 FAM177B GOPC DBR1 SLC4A2 ANKRD11 SPMIP8 PPP2R5D ARHGEF10L PRMT8 SH2B1 MAP2K3 DXO ECE1 SCAMP2 SLCO1C1 SLC6A13 SP110 SIN3B MCOLN3 CCT6B MED23 AKAP1 LAMB1 OR4C11 SRBD1 PHF19 ICA1 TRAPPC9 PER2 FDFT1 TRIP11 MOCOS KRTAP10-5 DARS2 CNTNAP4 PPP1R3A TMC4 CIC UGT1A6 XRN2 DPP6 KDM2A AK1 AFP ZNF460 THSD7A OR52M1 ADGRV1 PLEKHG2 TRPM5 ZNF527 DSG3 C10orf90 WDR55 AP3D1 ZNF614 RPF1 LRRFIP1 XIRP1 ALDH18A1 LAMB3 STAT1 KANSL1 ZNF555 SLC17A1 RIC1 FOXP3 ACKR2 SESN2 MINK1 HNRNPUL2 STIL POLD1 SLC23A1 ZNF454 PRPF8 SMAD4 SSRP1 CCDC22 ITPR3 IL20RB PLIN4 HSD3B1 SPECC1L YIPF5 MAGEA8 HNRNPUL1 ORC4 SMYD1 PSMD12 MGAT4B USP29 RIPPLY1 DDX3X GAB3 RHNO1 CEP128 OSBPL8 MTCL3 TNRC18 GTF2IRD1 PXDN SCN11A SLC9A3 PDGFD ADCY5 PRR21 ISY1-RAB43 SLC25A43 ZYX TSPAN4 PCDH7 EIF4G2 ZNF804B TBC1D22B GOLGA5 CCDC120 OLFM3 ASB14 PFKM UGT1A8 MAMLD1 OR5M8 IGLL5 RABL6 RETREG2 GOLGA4 AKAP4 PTGES LRRC37A3 PRSS53 SNRK STAG3 P4HA2 TRIP12 PRRC2C CASK HELQ FBXO11 MAP3K14 ATP1B1 AGTRAP ZNF213 ATP10D RFC5 NIN CAMK2A CALHM3 PHF3 APC2 ZNF598 CNOT3 GCN1 HOXD1 KMT5B PCOLCE TBX22 SETD5 DENND4A SP3 PHF21A HSP90AA1 NTN1 UPF3A ANGPTL4 JPH3 ZNF853 EFCAB5 CD59 KIF18A CREBL2 MAST2 SLFN5 SLC2A9 PLCG2 INPP5B CARMIL2 ADGRB1 CCDC57 FBXO43 BCHE PTPN11 LIPT2 SPAST FREM3 USP45 CDC34 WNT9A AKAP9 BCCIP TRRAP SEMA5A CTNNB1 ZAN PEAR1 MST1R EHD2 OR4S1 DCDC2B ZNF530 MED13 ZNF407 N4BP1 MLH1 TMEM62 ACACB STK31 SEC14L5 NTRK2 DOCK5 NLRP7 METTL26 APOB TMPRSS6 CNOT4 PAFAH1B2 EFCAB6 KPRP BMP15 ELAPOR1 ABCA2 AADACL2 ELAVL2 RANBP2 GRAMD2A TECRL ELP1 ZMIZ2 CBX4 HSD17B2 NHSL1 ARHGAP5 PGM2 LTK KCNC1 BTBD9 IQGAP3 NBEAL2 ANK3 VWCE NAPRT FBXL6 SLC25A6 USP7 ACOX2 ANO3 EFR3B DUS1L CASP8AP2 CREBBP CRTC3 TTC21A MYORG C2orf42 COL23A1 TMEM214 DLL1 HTR1D NCAPD2 FAM47B PAOX CPZ COL12A1 IGLL1 NCKAP1 CAPRIN2 RCBTB1 DNAJC13 GAS2L2 UBR4 NUAK1 CCDC87 GSE1 LRP1 OR11L1 ZHX3 DLGAP2 CACNA1S DIP2A ERP44 PCDHB16 OR2F2 LIG3 INCENP FAM180B ITGA7 DNAJB9 LNX1 SETBP1 FGGY CDK13 ACTN4 PC MAGEE1 SBF2 PRDM7 ADAM18 MYO15A INSR PDIA6 AFM SLC4A4 ADCY9 MBD5 SLC67A1 AKR1B15 CAPN10 SLC35E1 PGAP6 INTS6 DDX60 NDUFA13 COP1 MASP1 MTOR BCL2L14 CAD ANKRD30B GRIN2B SAGE1 PLCXD1 IGSF3 CNPY2 PIAS4 TIPIN PSG11 MYO9B UBXN6 PDIA4 CSNK2A1 SGSM1 OR6V1 IL3 EPHB2 DCAF12L1 RGL1 TRIM17 TTLL5 PM20D1 RGS22 AGAP2 H2AC8 NFIA MKS1 DCLK1 HMGCS2 TLE3 YTHDC1 GBP7 NRSN2 CCDC27 ARHGAP30 ZNF644 TYW5 DDX20 MAP2K7 FNBP1L CHD1 NFIB ACSM5 CSF2RB ANTXR2 PUS7 HIGD2A GRK3 EXD2 DDX23 CCNB3 ABI2 ELK1 CD72 GSKIP MRGPRX1 SPATA13 SLC7A7 EEF1A2 FGD3 CYP3A43 ARHGEF4 MYT1L TBC1D8B MICOS13 APBA1 UNC79 AHDC1 PROKR2 AFG2A ABCG2 VPS25 SLC22A6 DHX29 MYO1E USP15 NXPE4 UIMC1 USP46 PFKL SCN5A RHPN2 FCAR S100G CCPG1 PTPN7 ZNF44 LAMC3 KRABD3 GNPTG TBC1D2B MTR ANKFN1 RBM3 MAGEA3 TBC1D31 SYNRG GOLGA3 GPBP1 LRRK1 DPYSL3 AKR1D1 BRF1 CUL7 SLC41A3 OR4E2 PCDHB9 ABL2 SRPRA TPK1 SF3B1 PDCD1 RPGRIP1L EID1 MUC6 CCHCR1 HECW2 C2CD3 NOP53 ECM2 PTK7 TMPRSS2 ITPRID1 BTBD2 GNL3 SV2A SGSM3 EDRF1 CACNA1E PTAR1 BAIAP2L1 NUMA1 DOCK7 PRKD1 CCDC169-SOHLH2 RO60 GPS1 FLG ABCA13 TIMCC SHPRH LARP4B TRPM7 RUFY2 KLHDC10 USH2A FN1 TATDN2 CYP4F12 SMG6 CHD9 IL17RA CAPN8 MAPK13 ZNF219 DST GABRB2 CHRND CSTA UBR5 KATNAL2 POLRMT CCDC171 ZNF831 UBE3A MUC2 ZNF404 SYMPK WHR1 LAMA4 LRP11 AKT2 SCN2A SDK2 IL7R IFNA4 KIAA0586 ZMAT5 NAV2 TMEM178A MEMO1 PCDH1 STAM MAPK8IP3 FTSJ3 ZNF681 COL25A1 HIVEP3 TLE4 PDE6C UGT1A7 GCLC EMILIN1 KLB KRT82 TULP4 WDR87 NTNG1 EXTL1 SCN1A TERF2 CDK19 RFX8 NR3C2 NSUN7 MEGF8 SUSD4 NLRC4 GPN1 CNGB1 CARS1 CHD8 KCTD6 KRTAP1-3 SCUBE2 USP9X MMP3 CIT UBB EPB42 ASPM PAPOLA SLC22A9 TCHH BST2 LRFN2 PPAN-P2RY11 THAP5 ATP2B2 TDP1 IFIH1 KRTAP1-1 TIAL1 PRKCA INTS7 NUP133 SETX ZMYND11 CPD MCF2L2 DVL3 RRP8 ATIC PIK3R2 WNT7B KDM6B ETV6 PLXNB2 UVSSA DUSP14 GNAI1 ABCA7 PKM CYP4F3 FRMD3 KCNH8 ARMC3 FAAH2 TLK2 BNC1 PPP6R2 CD151 PNPLA7 ABCC4 AHNAK HACE1 PRCP HTATIP2 TAF6 MRPS5 PAEP NDRG3 RELN TH AMBP SPRR1A PRB4 TRMO UGT1A4 SMAP2 MYBBP1A STARD10 KCNJ15 B9D1 TPR UBE4A GLOD4 DYRK1A YTHDC2 UGT1A5 CTNNA3 IGSF10 GRK4 EIF3J NFASC DAP3 PHRF1 MDM2 RPAP1 LILRA1 TSSK2 MMP8 H3C8 PRUNE2 DOCK1 PITX1 AHI1 SEC24A SPEN DYNAP OR5AC2 WDFY4 ITSN2 MYO5C CEBPG SV2B MED13L ARHGEF16 ZNF574 ANKK1 ZWILCH ARID2 KANK1 WDR4 ALMS1 ACHE MSL2 UQCRC2 GPRASP1 VPS13A SMG7 CCDC158 LETM1 COBL PDS5A NOLC1 GABRA1 RIN2 DAPK1 ADAMTSL1 CTCF PLXNB3 ANK2 PCDHA9 HEY1 TUBGCP5 MBNL1 ZC3H4 STARD4 SLCO4A1 CNOT6 CHD7 JCAD MEGF11 NFE2L3 BRF2 H2AZ2 TET2 TRPM6 PTGES3L-AARSD1 SLC39A12 IL33 KIRREL2 CPA4 CHST2 RCOR2 NFXL1 ABCA8 FAF2 ADGRE1 ACRBP TUBB8 ANO6 ST14 ADGRG5 SETD2 A2M FSHB TSR2 MMS22L SPAG9 OBSCN SMAD2 ZFP69 IREB2 PCNT SLC6A1 ANGPT2 KAT6B GPSM1 FCGBP MYH9 ZNF420 TLR8 ITGA2B GRM7 PYHIN1 TMEM94 LYSMD1 SACK1G SLC22A24 ZFYVE26 C9orf57 EIF2AK2 FGFBP1 DNAH9 SPG11 TXNRD1 SAXO6 SNAPC5 NDUFA12 ZMYND8 KIF1A GLRA2 FAM151A TCF3 SWAP70 ZNF559 RYR2 TNRC6B SOHLH1 PIK3C2A PCM1 ZBTB41 CDC23 OR2B11 HADHB CSTF2T MAP4K1 RPH3A SLC25A29 GALNT9 SEC16B TSC2 SLC22A11 CMPK2 MSH3 AHNAK2 RAN XKR6 SNAP91 PRKDC ROS1 CHKB KCTD3 PEPD RBMS3 FBXW11 BAZ1A NAXD ABL1 EYA1 CCNJL IRF2BPL PLD4 ROBO4 CCAR2 NUB1 MTF2 PRPF18 PSD4 ZSWIM8 SLC17A3 NOTCH1 ERBIN NCOR1 DSCAM RAPGEF4 RP1L1 ALS2 USP30 BIRC6 HMGXB3 TACO1 AP3B2 ZNF445 DOHH MRPL50 ATP6V1A GPR146 STARD9 SLC26A5 CHD2 MUC21 ARHGEF3 SYNE1 PINK1 PCNX1 DNAH10 CRACDL MYBPC1 TMEM120A PCSK2 CCDC126 ZNF397 DNAH5 CLCA2 AASS COL6A6 NEK10 CABP7 ATP4A FYCO1 UGT1A1 ADNP MAP3K10 TTN PTPRK MPI SNX5 A2ML1 NINL CUL9 TUBGCP4 SOX10 UBQLN3 ITGAV LMTK3 BLTP2 L1TD1 ATP2B4 GPR139 EFR3A THSD4 SASH1 SLITRK5 PLXDC1 FAM184B UNC45B RIC8A PHF7 APOL4 SCARB2 TRDMT1 GIGYF1 SOHLH2 GNAO1 PIKFYVE AP2S1 MEGF6 DNAH7 PACS2 RAD9B NMT1 CYP27C1 DIDO1 PBRM1 KLHL4 SLC35H1 GNPDA2 MAPK8IP1 MACC1 IQCC CCDC183 MCCC2 RICTOR G3BP2 RGMA PDCD11 CUL5 MICAL2 HECTD1 CCT4 HADHA EIF4A1 TRIM55 OR2K2 OR52E6 ABCB9 KLHL25 PAX5 URB1 DNAJB11 TUBB4B TMEM41A RAI1 SACS GLYCTK PAK6 ZNF860 TMEM39B ILF2 ITPR1 HDAC1 LAMP3 PCDH15 SBF1 PIEZO2 ARHGAP21 TLR10 DOCK4 TCERG1L TUSC1 NOS3 CHRNB1 ZNF493 SDC3 MKI67 SYT7 BRWD1 CACNA1G IFT88 GLI4 ATP2A1 FAT1 PCDHB4 SLC12A4 KDM1A NIBAN2 ELOVL1 NLGN3 CIMIP4 UBAP2L CGGBP1 DENND5B PSD3 CDHR2 SNAPC3 DNHD1 ATAD5 TAOK3 CEP295 KMT2C SYT14 PPM1B SPTBN1 CDH24 CERT1 EIF3G POLQ NLRX1 CSMD1 CLCNKB ZC3H3 PRAMEF1 NSUN6 ABCC5 NLRP3 GDI1 DYSF NTN5 ATP11C ANKRD17 ASAH2 TRIM34 KIF13B PMS1 TRAK2 DOT1L MDN1 RHOT2 ANP32D EIF4G1 LRP6 SCN4A EVC2 MRTFA OR2T1 HRH2 STK36 ABTB1 DNAH2 DCAF5 C20orf96 ACTR6 RUNDC1 IFI30 RFWD3 TXNDC5 NRXN1 WDR33 B4GALNT1 RNASE11 RYR1 CDK18 SORBS1 DNASE1 ANKHD1 KRT38 MYH3 KLHL14 EGFR OR4C16 ZNF804A NAA40 LSG1 ARHGEF11 SECTM1 ANO9 VPS39 ZFP2 ENTR1 ICE2 SOX6 GALNT17 XPNPEP2 PDGFRB CACNA2D3 PROS1 SEMA4G TPTE LAMA1 MTMR2 DZIP3 EPRS1 NACA CSAD ADAMTSL4 GORASP2 TNKS SETD1B PCDHA11 EGFL6 SHANK2 GRM6 PIWIL4 GUCY1A1 RYR3 IL27RA KLF5 PGA5 GON4L JAK1 UBR3 FABP4 TMPRSS11D AKR1C2 EIF2AK3 ASL ZFYVE9 NEXMIF ZNF462 SFPQ MYH10 FAT3 KDM5B FAM8A1 UBE3C PEX5L HERC1 DCAF11 DCAF4L2 GJA10 TAS2R10 COL20A1 SELENOI MYNN CNP UNC80 HCN4 SRGAP3 KIR2DL2 ARHGAP45 SH3RF3 PLXNA2 PTGR1 ARID1B CHMP1A CPAMD8 RGN NCOR2 OTOGL UGT1A3 ZNF253 TMEM201 SLC26A7 NECAB3 CHD4 IKBIP ACE TBC1D25 P2RY11 PRSS38 VAV3 RP2 CSMD2 NUDCD1 ASH1L SPEG VSIG4 CACNA1D NEB PCDHA13 OR2T3 KCNH3 PRPSAP2 AP1S2 MROH5 TSNARE1 NMT2 FARP1 OR5M9 PHF2 MACF1 TSPAN17 GYPE MED12L TANC2 SIK1 DZIP1L FLII TENT2 PTPN13 RAB2A FAT2 RTCA SRD5A2 TROAP KIRREL3 PRG4 TAF9 AMY2B EP400 MRRF VCP HSPA4 CFAP410 GTF3C1 ZXDC EME2 MYB SLC30A5 TRPM1 TMF1 MBD4 TRAK1 ZBTB40 LAMC1 ACTRT3 ZC3H11A EMC4 PRPS1L1 KDR CDH13 P2RX5 MIB1 NFKBIL1 USP24 ZSCAN30 HAVCR1 CEP162 AMOTL1 TRAPPC11 PGRMC1 CLASP1 CISH CNTN6 BMP1 COL26A1 SLC33A2 OR10Z1
Column: ncomms10717-s3.xlsx-ASD_proDisrMissRDNVs-Genes_with_protein-disrupting_or_missense_rare_de_novo_variants_in_ASD_cases_Iossifov_et_al_2014
Caption: Supplementary Data 2Tables for all ASD-risk and ASD-associated gene sets tested for enrichment of sex-differential expression

Genes (717): CAMTA2 ATP1A1 PLCB1 PCLO PPM1E PIGQ NSD1 NR2F1 IDS NCOA6 PTPN11 NAV1 ARHGAP20 ANKRD52 PER1 DGKZ SETX SKI APP SEPTIN3 AUTS2 IRF2BPL FAM171B PLXND1 TRIM2 CACNA1E CHN1 MAPK8IP3 NPTXR EGR1 INPP4A APLP1 TMEM132A AKAP6 USP6 BRSK1 TAOK1 TLN2 DLG2 SMARCA4 MACF1 SIPA1L3 CIT TIAM1 CPT1C THRA UNC5A UBE2O PRPF8 TRRAP SLC12A6 CIC IPO5 ANK3 ATP2A2 TCF25 ARHGEF17 MGAT5B TRAK2 SGIP1 RTN1 LPIN2 SLC12A5 PIP5K1C MED13 FBXL19 CELSR3 DLC1 FBXL16 ULK2 GRIK5 RPTOR TTYH3 GAS7 TRIP12 FHIP1B CPLX2 AKT3 TRIM3 DIP2C NSF OXR1 HMGXB3 DCLK1 BAP1 PTCH1 ADAP1 HUWE1 LRRC4B PREX2 ATP9A NCKAP1 CPE KIF5A ATG2B FRY GNAS EML2 PTEN KCNH3 PLXNA2 HERC1 ACLY ITPR1 BCL9L SEC14L1 CLSTN1 KCND2 PREX1 DLGAP4 UNC13C CACNB3 HIVEP2 SLC6A1 RC3H1 MTMR4 WDR6 CAND1 UBAP2L MINK1 MAP3K12 GPR158 LRRC8B CAMSAP1 GNAO1 PRKCB SYT1 SYNGR1 DIP2B MYO16 LMTK3 NRXN1 MED14 RASGRP1 MAP4 KIF3C KALRN TOGARAM1 MAP2 DIDO1 GPM6A SPHKAP CACNA1I GRIN2A CLASP1 IPO13 MAP7D1 LRRC7 TSPYL4 WDR13 DDX24 MBD5 DLG5 CUX1 IQSEC2 RAPGEF2 SMARCC2 PDS5B ATF7IP MON2 TNKS NISCH STRN4 CAMTA1 SALL2 SETD5 PPP2R5B BSN FSCN1 UQCRC1 PCNX3 KCNT1 PKP4 PUM1 ARHGAP33 USP5 ZFHX2 KIF5C TNS3 PTPRT HNRNPUL1 MFHAS1 ATP6V1B2 JAK1 RALGAPA1 SPTBN1 SPTBN2 PTPN5 ARHGAP44 ATP1A3 PRKCE GRIN1 DOT1L BPTF C2CD2L PLXNB1 WNK2 ELMO2 KLHL22 DPYSL2 PJA2 ARHGAP21 NWD1 MAPK8IP1 HIVEP3 PDE4B TTBK2 DOP1B DOCK9 PHYHIP STOX2 SPTAN1 PITPNM1 CRTC1 GRIK3 REV3L SCN8A DUSP8 VPS41 ENC1 DOCK4 TMEM8B ATP1A2 NCS1 ZNF106 KCNMA1 ZMIZ1 AGTPBP1 FAT4 CHST2 CDC42BPA NRIP1 TRPM3 DPP8 TAOK2 DOP1A RASGRF1 WDFY3 KCNB1 GRM4 SIPA1L1 VPS13D MAN2A2 NBEA SLC22A17 ATP13A2 KIF1A ARID1A DSCAM IRS2 SEC16A PRKCG ADCY5 RIPOR1 RAPGEF4 ARPP21 SLC4A3 R3HDM1 HIPK1 NCOR1 SPARCL1 PCDH9 MAPK1 HCFC1 BCAN CDK5R1 SAP130 KIFC2 TBC1D9B YWHAG PLXNA1 ACO2 DTX1 SPEG TSPOAP1 CLTC PLD3 GIT1 AP1B1 LARS2 APBA1 CDC42BPB ATP5F1B NFIC MAPKBP1 CHD3 CREBBP AGRN BAZ2A MAST4 NCOA1 ANK2 SLC6A17 ARRB1 MADD STXBP5 TNIK TMEM151B KIF21B TNPO2 EHMT1 DAB2IP NRXN3 ATG2A OLFM1 PUM2 MYCBP2 ZFR FAT1 TEF MAP1B TULP4 IPO4 FAM120A SYN1 SLC1A2 LRP3 CACNA1G SEPTIN5 DLGAP3 PTPRD ITSN1 PCNX1 UBE3C TPPP NCDN CUX2 UBE3B ACTB NCOA2 HDAC5 PLCH2 KDM6B GPAM APC DOCK3 PPP2R1A ARHGEF11 ATP5F1A CPLX1 RPH3A AMPH ARHGAP39 AKAP9 RC3H2 DENND5A CKAP5 UNC13A TMOD2 HDAC4 LRRN2 DLGAP2 TANC2 HTT TTBK1 USP9X PCNX2 PIKFYVE CAMSAP2 GCN1 ARHGEF4 HK1 ATP6V0A1 MAST2 WWC1 KCNH1 MTOR FASN PKD1 DIRAS2 ABR EP300 ARHGEF2 KIF21A RELN CLEC16A CHD5 LARGE1 ARHGEF12 ALS2 FOXK2 NEDD4 PDE2A DCAF6 PRKACB DZANK1 SIPA1L2 AHDC1 DYNC1H1 PITPNM2 SOBP LRP8 HEATR5B EPHA4 CELSR2 NTRK2 EP400 RAP1GAP2 MED16 VAMP2 SON ADARB1 CTBP1 MAPK4 DIP2A PHF12 OGDH RUSC1 SPIRE1 TMEM63B CNP MRTFB DCTN1 ZER1 PINK1 NFIX SMPD3 GLUL ASPNAT BIRC6 HDLBP SLC17A7 FOXO3 PFKM UBR5 ATP1B1 PI4KA TSHZ1 NF1 CDKL5 MMP24 SYT7 RAPGEFL1 SEZ6L2 LRP1 ARID2 CDK5R2 PRRC2A ULK1 SORL1 ANKRD11 CLIP3 IQSEC3 FKBP8 APBB1 PCDH10 AP3D1 GSK3B TNRC6B DNM1 PTK2 GNB1 EEF1A2 CBX6 MTSS2 DHX30 SPTB TNK2 STK25 SHANK1 ADNP SPAG9 XPO7 ATN1 MAP1A PACS2 CAMKK2 SLC25A23 SPEN SPRN CAMK2N1 NRGN PPP3CA AGPAT3 RIMBP2 TRIM9 PRICKLE2 SNAP25 TRAPPC10 COBL CHD8 ZHX3 JPH3 KNDC1 ZC3H7B B3GAT1 AFF3 NCOR2 PPFIA3 GRAMD1B ARID1B TRIM37 BLTP3B DDN RERE SLC4A8 USP22 NDST1 WNK1 KCNQ3 AAK1 ASH1L AP2A2 DAGLA MAGED1 UBQLN1 SLC8A1 PHF20 SLC4A4 LINGO1 BRD4 DLG4 MED13L MBP MYH10 PRR12 SEC23A GPRIN1 UBA1 POLR2A CACNA1B RYR2 INTS1 SLITRK5 NACAD KAT6A PPP2R2C NDRG4 NAV2 SRRM2 HSP90AB1 ABCA3 ZEB2 TRPC4AP ATG9A SYNJ1 PPP6R1 ATMIN AGAP2 TRIO PGM2L1 GBF1 CACNB1 ZC3H4 MIB1 CABIN1 SORT1 SPRED1 FYN DICER1 GNAZ ARHGAP32 EIF4G3 ARAP2 NGEF NUP98 STXBP1 PDE8B DNAJC6 SLC24A2 PTPRN2 ATXN1 MYO18A EPN1 FCHO1 PCDH7 PDZD8 CUL9 KCNC3 LMTK1 KDM5C LMTK2 TCF4 BRSK2 ZCCHC14 IGSF9B RHOBTB2 EHMT2 KIF1B ATP2B2 SLC8A2 RTN4R APC2 SECISBP2L FBXO41 PTPRG PRRC2C CASKIN1 MICAL2 TMEM151A RAP1GAP UBR3 SGSM2 LHFPL4 GNAL PSD LRRC41 CDK17 PTPRF SV2A CADPS AGAP3 DISP2 ABCA2 GPR162 TBC1D9 EIF4G2 SORBS2 EIF4G1 BMPR2 HIPK3 TTC3 PACS1 PHLDB1 CACNA1A RGS7BP KCNQ2 PLEC XPO6 BAG6 SYNPO PPP6R2 PCDH1 MAST1 ADCY1 TLE3 BCR CELF5 FAT2 RHOB ARHGEF7 ARHGAP35 HCN2 SYNE1 HIPK2 GABBR2 HIVEP1 ADD1 DMXL2 PTPRS TUBB4A PLP1 JPH4 NAV3 GRM5 ARVCF CYFIP2 ZMIZ2 PTPRJ SCAP LLGL1 ARFGEF1 ANKRD17 NLGN3 KCNH7 CKB AP2A1 KLC1 MAP4K4 CDK16 CLASP2 UBQLN2 DAPK1 CHD6 CTNND2 AFF4 ARNT2 MYO5A FAT3 SBF1 SASH1 NHSL1 MAGI2 ABCG1 NCAM1 NTRK3 MEF2D SH3BP4 APOE EEF2 PDZD2 FRMPD4 ATP6V0D1 NPAS2 KCNA2 GABBR1 CLCN3 GRK2 EXTL3 NRXN2 ALDOC TTYH1 TRO R3HDM2 ANK1 RALGDS RAPGEF1 SNPH GTF3C1 SMARCA2 SHANK2 ZFYVE1 DTNA TSC2 SRGAP3 SREBF2 PPARGC1A KDM4B PTK2B NLGN2 MYO10 PLXNA4 MYT1L DLGAP1 CRMP1 RALGAPB CHD4
Column: ncomms10717-s3.xlsx-ASD_FMRPTargets-Description
Caption: Supplementary Data 2Tables for all ASD-risk and ASD-associated gene sets tested for enrichment of sex-differential expression

Paper: PMC4762891 (part 6 of 8)
